Paper: PMC9484324
Gene lists read by software from the paper's tables and supplementary files (Rummagene). Names were converted to human gene symbols, whatever the organism studied; row order is not kept.

Column: Table_1.xlsx-CD28vsICOS-Gene
Caption: following experimental conditions: CD3+CD28vsCD3, CD3+ICOSvsCD3, and CD3+ICOSvsCD3+CD28. We found 4935 differentially expressed genes (DEGs, **Supplementary Table 1**)  Complete list of DEGs  Click here for additional data file
Genes (362): PHEX, RBKS, ST8SIA4, C2orf72, NAMPT, PRRX2, ZDBF2, AK7, ATP8B1, CFAP36, FBXO15, HSF4, PLEKHA6, TMEM154, SYNE3, MAP1B, SFXN2, GALNT3, UCP3, PNMA2, IL2, CDO1, CDH1, IRF1, CD84, GMPR, CD1A, VIM, ANKRD37, MEF2C, PRSS23, METRNL, FAM110C, TMEM71, VAT1L, TNFSF13B, ADAMTS3, TESK1, DAAM1, ADARB1, FAM229B, HOPX, NAB2, AFF3, ARHGAP26, POFUT4, TSLP, TNS3, RIMKLB, IL23R, COL5A2, CALCB, KCNG1, JDP2, ADM, PLXNB3, BARX1, ASS1, ALDOC, MAML3, GNA15, TTLL7, CYRIA, DAGLA, CH25H, LMO2, SLC43A2, HIPK2, IMPA2, MATCAP1, DENND6B, EPHX2, ATP8B4, ZCCHC14, GADD45A, PRAG1, LAMA2, TMEM229B, WDR81, SLC29A4, DDIT4, PRKD3, ZBP1, SMIM10L2A, PCDH12, KIF1A, HNF1B, ANGPTL4, DENND3, CCDC74A, SIRPA, GNAI1, NPTXR, JMY, KCND1, SYTL3, DTNA, TLE6, IL26, ADAMTS6, RASGEF1B, NTRK1, NPAS2, ZFP36L1, S100A6, RAB33A, GBP4, FFAR3, FRA10AC1, UPP1, TBL1X, INSIG1, RAI2, COL6A2, SESN2, TMPRSS6, NEBL, PDLIM4, ZBTB10, PTPN14, DOCK1, PROSER2, SPNS3, TDRD7, ARHGEF19, STN1, ITGA1, NGLY1, NKD2, FAM162A, BMPR2, PTGES3L, ARFGEF3, TREML2, DUSP6, TNFAIP2, TINCR, TMCC2, ENPP2, NOTCH2, HS3ST1, MB, IL1R1, ADM2, NFATC1, TPRG1, PHETA1, NR4A2, PARP14, KIF5C, KREMEN2, MXI1, ALOX5AP, SOCS3, PLEK2, TM6SF1, MNMIP1, LRP6, CASKIN2, CTSL, NOL3, ISM1, HMSD, CD1C, UBALD2, CDH24, RAB40B, RSL24D1, KDM7A, VSIR, PTCHD1, FERMT2, PPM1L, BEND5, MGAT5B, ATP8B3, STC2, TSKU, CLCF1, PRG4, ABAT, INSC, VLDLR, MORN4, FAM234A, PHLDB1, B3GNT4, LGALS9, LRRN2, COLGALT2, ALDH1L2, LY75, CDH3, NKX3-1, CRTAM, SRD5A3, FMNL3, EHD3, VAV3, EPHB6, NFIX, XCL2, FASLG, TIFA, VSIG10, CXCL16, FES, DMD, TMEM120A, GLT1D1, PHLDB2, EFEMP2, VANGL2, GFOD1, TNFSF11, SEMA3B, AIG1, ULBP1, SLC7A11, LHFPL6, PARP12, PCBP3, CES3, NFASC, NR3C1, XAF1, POC1B, MAP6D1, PGGHG, KDR, AMPH, CCNG2, GK, ANGPT4, CFAP96, CORO2B, TMEM150A, ZNF75D, MB21D2, KCNH2, RASGRF1, OAS3, RUNX2, PHLPP1, TMEM272, ITGAX, PALLD, MATK, IQCN, ITPKA, PPP1R3B, DLG2, RPS6KA2, HIVEP3, PROKR1, SUOX, OLAH, CD276, MYO1B, CNTNAP1, NID1, ID3, FAM161A, ANK2, TENM2, LYZ, GPR87, ETV7, DOCK5, ACSM3, GAREM2, CDC42BPA, GLYATL2, N4BP3, KCNJ15, LMNA, SHC4, NEK8, SMO, TIMP3, ARID5B, PLOD2, NIBAN1, MEST, ERVH48-1, HILPDA, BCL6, IL33R, RGL4, EGFL7, EGR2, RCAN1, PANX2, PTGIR, SALL4, CD74, CRIP1, REV1, UBE2L6, DMTN, GRAMD4, CD200, TENT5A, NPTX2, GFRA2, NIM1K, BNIP3, EFNA5, ANPEP, IL6R, KCNJ2, TMEM121B, NHS, KCTD14, MYO1G, S100A4, CFAP46, ZNRF1, RASGRP4, LYL1, SOAT2, SLC2A3, ZNF395, KLF4, TIPE3, SLAMF7, ABCA2, SNX33, CIART, ICOS, PHETA2, YPEL5, IGSF9B, CREB5, ZFP3, PLIN2, FNDC10, KSR1, SFXN5, ARHGEF3, RAB39B, PFKFB4, KIAA1217, DDIT3, PIK3R6, FBXL8, ZFTA, ZNF844, CHAC1, NAPSA, PHGDH, RIPK3, NR4A1, SAMD14, MCTP2, TRIB3, ZNF469, TAGAP, OSBPL6, WHRN, KLHL6, FKBP10
